Gene lists read by software from the paper's tables and supplementary files (Rummagene). Names were converted to human gene symbols, whatever the organism studied; row order is not kept.

Genes (20): PTBP2, ACTBL2, PCBP3, CAV1, DAZAP1, TUBA4A, RALYL, RAB35, ARF4, CHD5, TSLIG3B, RBM4B, TIA1, KRT73, EPPK1, GFAP, RPL13A, AGO2, RAB5B, KRT31
Column: mmc1.pdf-2-Unnamed_1

Paper: PMC12757521
